Paper: PMC6384238
Source: Rummagene, which extracts columns of genes from supplementary tables. Genes are given as human symbols even where the study used another organism, and not in the table's order.

Column: fonc-09-00078.nxml--Symbol
Caption: FDR threshold of ≤ 0.05 further refined the candidate gene list to 8 genes (**Table 1**)  Survival-associated gene signature screening using univariate Cox analysisNCAPGGZMBHJURPKIF18BCDC20SHCBP1RACGAP1LSM6
Genes (8): GZMB, LSM6, CDC20, KIF18B, SHCBP1, NCAPG, HJURP, RACGAP1

Column: Table_1.XLSX-工作表1-Symbol
Caption: of ≤ 0.01, though genes with lower statistical significance may be important as well (**Table S1**)  Survival-associated gene signature  Click here for additional data file
Genes (22): CDK1, PPME1, RRM2, GLRX, HPRT1, PYY, PLAC8, PSMB6, NDC80, LSM6, KIF18B, RACGAP1, NCAPG, KIF11, GZMB, CKS2, SEMA3G, HJURP, SHCBP1, CCNB1, CDC20, KPNA2
